Paper: PMC6291943
Source: Rummagene, which extracts columns of genes from supplementary tables. Genes are given as human symbols even where the study used another organism, and not in the table's order.

Column: 12859_2018_2532_MOESM2_ESM.tsv--GENE_hgmd
Caption: a reference, refinement of the alignment, variant calling, variant filtering and output generation (Fig. **2**)  An example of the tabular output generated by VarGenius. (TSV 34789 kb)
Genes (948): A2M AADAC AARS1 ABCA1 ABCA4 ABCA7 ABCB1 ABCB11 ABCB4 ABCB5 ABCC1 ABCC2 ABCC6 ABCC8 ABCD1 ABCG5 ABCG8 ACACB ACADL ACADM ACAN ACCS ACKR1 ACKR2 ACOT4 ACSL1 ADAM12 ADAM7 ADAMTS13 ADAMTS16 ADAMTSL3 ADAR ADCY9 ADD1 ADH1B ADH1C ADH4 ADIPOQ ADIPOR1 ADORA1 ADORA3 ADRA1A ADRA2A ADRB1 ADRB2 ADRB3 AGT AGTR2 AGXT2 AHR AHRR AHSG AIP AKAP9 AKR1C3 AKR7A3 ALDH5A1 ALG1 ALOX12 ALOX12B ALPP AMACR AMH AMPD1 ANGPTL8 ANKK1 ANKRD6 ANTXR2 APC APEX1 APOA4 APOA5 APOB APOBEC3H APOC3 APOC4 APOL1 AQP1 ARHGAP9 ARHGEF11 ARRB2 ARSA ARSB ART4 ARVCF ASCC3 ATF6 ATG10 ATG16L1 ATG4A ATG7 ATM ATP13A5 ATP2B4 ATP6V0A4 ATP7B ATXN7 AURKA AXIN2 B3GNT3 BAALC BABAM1 BACE1 BAG3 BANK1 BARD1 BBS1 BBS2 BBS4 BCAM BCHE BCKDHA BCL10 BCL2A1 BCL2L2 BCL9 BCO1 BCR BGN BLVRA BMP2 BMPR1B BPI BPIFB4 BRCA1 BRCA2 BRIP1 BST1 BTC BTN2A1 BUB1B C12orf43 C4BPA C5 CACNA1A CACNA1H CACNA1S CALCR CALM1 CAMK4 CAPN10 CAPN13 CARD14 CASP3 CASP5 CASQ2 CASR CAT CAV1 CBR3 CBS CCK CCL22 CCL26 CCNA2 CCNB1 CCND1 CCRL2 CD109 CD2 CD226 CD300LG CD33 CD40 CD6 CD86 CDC6 CDH1 CDH13 CDH23 CDHR3 CDK11A CDKN1B CELSR2 CEP85L CER1 CETP CFH CHAT CHDH CHGA CHGB CHI3L1 CHIA CHL1 CHRM2 CHRNA2 CHRNA3 CHRNA4 CHRNA5 CHRNA9 CHRNB3 CHST3 CIDEA CILP CLCA1 CLCA2 CLCN1 CLCNKA CLCNKB CLEC2D CLOCK CNGB3 CNR1 CNR2 COL11A1 COL12A1 COL17A1 COL1A2 COL3A1 COL5A1 COL6A3 COL6A5 COMT CP CPA4 CPA6 CPB2 CPEB4 CPS1 CPT2 CR1 CRYAA CSF1R CSF2 CSK CSTA CTCFL CTLA4 CTSC CX3CR1 CXCL16 CXCL5 CXCR2 CYBA CYP11B2 CYP19A1 CYP1B1 CYP2A6 CYP2C19 CYP2C8 CYP2C9 CYP2D6 CYP39A1 CYP3A7 CYP4F12 CYP4V2 CYSLTR1 DAOA DAPK1 DBH DBT DCDC2 DCLRE1C DDX20 DDX25 DEFB1 DES DGAT1 DICER1 DIO1 DIO2 DKK3 DLG1 DLG5 DMBT1 DMD DNAH9 DNASE1L3 DNM1 DPYD DPYSL2 DRD1 DRD3 DROSHA DSG1 DUOX2 EDA2R EDNRA EFNA1 EGF EGFR EIF2AK3 ELN EME1 ENPP1 EP300 EPCAM EPHX1 EPHX2 ERAP1 ERAP2 ERBB2 ERCC2 ERCC4 ERCC5 ESR1 EVI5 EXO1 F12 F13A1 F13B F2RL1 F5 FAAH FABP2 FABP6 FADS1 FAM20C FANCA FANCD2 FARS2 FAS FBLIM1 FBLN2 FBN1 FBN2 FCAR FCGR2A FCGR3A FCN2 FDFT1 FEN1 FFAR1 FGA FGB FGFR4 FIGLA FLG FLG2 FMO1 FMO2 FMO3 FN3KRP FOXE1 FPR1 FREM2 FRZB FSHR FUT2 FUT3 FUT6 FXN FZD1 G6PC2 GABRA6 GABRR2 GAD1 GAD2 GALC GATAD2A GBP2 GC GCH1 GCKR GDF5 GEMIN4 GGCX GGH GHR GIPR GJA5 GJD2 GLB1 GLI1 GLO1 GLP1R GLS2 GLYAT GNRHR GOLGA5 GP1BA GP2 GP6 GPAM GPD2 GPR174 GPRC6A GPSM1 GPX1 GPX4 GRIN2B GRIN3B GRINA GRK4 GRM1 GRM7 GRN GSDMA GSTA2 GSTM3 GSTM4 GSTP1 GSTZ1 GUCY2D GYPB GZMB H2BW1 H6PD HAVCR2 HBEGF HCRTR1 HCRTR2 HEXB HLA-DRB1 HLA-G HMGA2 HNF1A HOXA1 HOXB5 HPD HPGD HRC HROB HSD17B1 HSD17B13 HSD3B1 HTR2A HTR3A HTR3B HTR3C HTR5A HUS1B ICAM1 ICAM5 ICOSLG ID3 IDUA IFI30 IFIH1 IFNAR1 IFNAR2 IFNL3 IFRD1 IGF2 IGHMBP2 IKZF3 IL10RA IL12RB1 IL13 IL16 IL17A IL1A IL1B IL1RN IL2 IL21 IL23R IL3 IL36R IL4R IL6R IL7R ILF3 INHA INMT INO80 INSR IQGAP1 IRAK1 IRAK2 IRF5 IRS1 IRS2 ITGA2 ITGA2B ITGA7 ITGAV ITPR2 ITPRID1 JCAD JSRP1 KCNE1 KCNE3 KCNE4 KCNH2 KCNJ11 KCNJ5 KCNJ6 KCNQ4 KCNS1 KDM4C KIAA0319 KIR3DL2 KISS1 KIT KL KLF1 KLK1 KLKB1 KLRK1 KMO KMT2C KNG1 KRAS KRT14 KRT75 KRT81 LAMA5 LAMB3 LBP LCE3D LDLR LEPR LGALS3 LGALS8 LHCGR LIN28A LIPC LIPG LIPI LITAF LMNA LOX LOXL1 LPA LPIN2 LRP2 LRP4 LRP5 LRP6 LRP8 LRRK2 LTF LY96 LYRM4 MAN1B1 MAOA MAP3K1 MASP2 MAU2 MC1R MCM3AP MCPH1 MDM4 MEFV MEN1 MEP1B MFGE8 MGP MIER3 MIIP MMAB MMP2 MMP3 MMP9 MMUT MPP3 MS4A6A MSH3 MSH6 MST1 MSX1 MSX2 MT1A MTCH2 MTHFD1 MTHFR MTNR1B MTRR MTTP MUC17 MUC4 MUTYH MYCL MYH13 MYH15 MYH9 MYLIP MYLK MYO18B MYO7A MYO9B MYOC NAPSA NAT1 NAT2 NBN NCALD NDOR1 NDUFV2 NEB NECTIN1 NEDD4L NELL1 NEUROD1 NEUROG3 NFATC4 NFKBIA NGF NINJ1 NKX2-5 NKX3-1 NLGN4X NLRP3 NMB NOD2 NODAL NOS3 NPAS2 NPHS1 NPS NPSR1 NPY2R NQO2 NR1I2 NR3C1 NR3C2 NR5A1 NRG1 NTRK3 NUCB2 NUP160 OGG1 OLR1 OPN1LW OPRD1 OPRM1 OPTN OR10G3 OR10G4 OR10J5 OR13G1 OR1B1 OR1J1 OR1S1 OR2A25 OR2B11 OR2C1 OR4Q3 OR4X1 OR51L1 OR52H1 OR5H6 OR7C1 OR8K3 P2RX7 P2RY11 PAH PAM PARL PARP1 PARP4 PATJ PAX4 PAX8 PAX9 PCK1 PCLO PCMT1 PCSK1 PCSK9 PEMT PER1 PER2 PEX26 PFAS PGLYRP2 PGLYRP4 PIP4K2A PIWIL3 PKDREJ PKHD1 PLA2G2D PLA2G4A PLA2G4C PLA2G7 PLA2R1 PLAU PLAUR PLD2 PLG PLIN1 PLK1 PML PMS2 PNMT PNPLA2 POLI POLR1G POMC PON1 POU5F1B PPARD PPARG PPARGC1A PPIA PPIG PRDM9 PRKN PRND PRNP PROC PROCR PRODH PROS1 PRPH2 PRSS1 PTCH1 PTGDR2 PTGDS PTPN22 PTPRB PTPRD PTPRJ PYCR3 PYY RAB29 RAD21L1 RAD51 RAET1L RAG1 RB1CC1 RET RETN REV3L RGS4 RHCE RHPN2 RIGI RMI1 RNASE3 RNASEL RNLS ROCK2 RP1 RPGRIP1L RPS26 RPS6KB2 RRP1B RTKN2 RTN3 RYR3 S100A14 SAA2 SAA4 SART1 SBNO1 SCN10A SCN1A SCN5A SCN9A SCNN1A SDC2 SDC3 SERINC2 SERPINA3 SERPINA5 SERPINA6 SERPINB11 SERPINB5 SERPINE1 SERPINF1 SERPINI2 SETDB2 SEZ6L SFTPA1 SFTPA2 SFTPB SFTPC SFTPD SGCG SH2B3 SH3GL2 SHMT1 SIGLEC12 SIGMAR1 SIPA1 SIRPG SIRT3 SIX6 SLC11A1 SLC12A3 SLC14A1 SLC14A2 SLC16A9 SLC17A1 SLC18A1 SLC19A1 SLC1A2 SLC22A12 SLC22A2 SLC22A4 SLC22A5 SLC25A4 SLC26A2 SLC26A6 SLC28A1 SLC2A2 SLC2A4 SLC30A9 SLC34A3 SLC39A4 SLC39A6 SLC44A2 SLC45A2 SLC47A1 SLC47A2 SLC4A3 SLC5A11 SLC5A7 SLC6A12 SLC6A14 SLC6A18 SLC6A20 SLC6A4 SLC9A4 SLCO1B1 SLX4 SMARCAD1 SNAI1 SNX19 SOD2 SOD3 SORL1 SOST SP110 SP140 SPINK5 SPP1 SREBF2 SSTR5 STEAP4 STK10 STON2 STOX1 STX1A STXBP5 SUFU SUMO4 SYNE2 TAAR9 TACC2 TAF1C TAS1R2 TAS1R3 TAS2R19 TAS2R30 TAS2R31 TAS2R38 TAS2R46 TAS2R9 TBX10 TBX6 TBXA2R TBXT TCF21 TCN2 TCP1 TF TG TGFB1 TGFBRAP1 TGIF1 TGM3 TH THBS1 THBS2 THEM4 THPO TIMP1 TIMP2 TIRAP TLR1 TLR10 TLR4 TLR5 TLR6 TLR7 TLR8 TMEM260 TMPRSS11A TMPRSS6 TNFAIP2 TNFRSF10A TNFRSF11A TNFRSF11B TNFRSF1B TNFSF14 TNNT2 TNR TOP1MT TOPBP1 TP53 TP53BP1 TPCN2 TPH2 TPO TPRN TRAK2 TRIM22 TRIM5 TRIM58 TRPA1 TRPC6 TSHB TSHR TSPO TUBB1 TYMS TYR UBASH3A UBXN6 UCP2 UFSP1 UGT1A3 UGT1A6 UGT1A7 UGT2A1 UGT2B7 ULK4 UMOD USF1 USH2A USP24 UTS2 VDR VEGFA VIP VIPR1 VWF WDFY4 WFS1 WNK1 WNT16 WRN XIAP XPA XPC XPO5 XRCC1 XRCC3 XYLT2 YDJC ZC3HAV1 ZFP36 ZFYVE16 ZGRF1 ZNF143 ZNF224 ZNF24 ZNF365 ZNF600 ZNF683 ZNF804A ZNF816 ZPBP2 ZXDC
